Gene lists read by software from the paper's tables and supplementary files (Rummagene). Names were converted to human gene symbols, whatever the organism studied; row order is not kept.

Genes (37): MAGED2, SGMS1, BMP5, CEACAM6, CFB, OASL, WLS, CCL5, SCN1B, GREB1, IFIT1, ZNF331, RIGI, IL6, RND1, IFIT2, OAS2, PPP1R10, CEACAM1, TUBB2B, ADAMTS9, LAMA3, KRT6A, FAM110B, IFIT3, CXCL10, KLF6, STARD13, RAMP3, IFNB1, IFIH1, MCM7, MED27, CDSN, SAMD9, CXCL8, OAS1
Column: 1756-9966-33-49.nxml--Gene_name
Caption: Functional annotation of these 4**1**  List and functional annotation of the 41 genes in the studyDDX58CDSNSGMS1LOC643556SAMD9CCL5FAM110BMCM7OAS1OAS2RND1LAMA3RAMP3PPP1R10SCN1BGREB1CHRO1AIFIT1IFIT2IFIT3CEACAM1CEACAM6WLSIFNB1MED27OASLKLF6ZNF331KRT6ABMP5MAGED2CXCL10IHIH2IL6IL8TUBB2BCFBADAMTS9HS.374257STARD13IFIH1

Paper: PMC4229870
